Gene lists read by software from the paper's tables and supplementary files (Rummagene). Names were converted to human gene symbols, whatever the organism studied; row order is not kept.

Genes (5): CCL5 CXCL10 GAPDH IFIT1 OASL
Column: spectrum.01745-25.nxml-TABLE_1-Primers

Paper: PMC12889043
